Paper: PMC10703243
Source: Rummagene, which extracts columns of genes from supplementary tables. Genes are given as human symbols even where the study used another organism, and not in the table's order.

Column: pgen.1010625.s014.xlsx-Table_S2-Unnamed_7
Caption: p-values below the genome-wide significance level (p < 5.0 × 10−8) (S9 Fig and **S2 Table**)  List of SNPs for which natural selection was detected by Relate.(XLSX)  Click here for additional data file
Genes (170): ABCF2-H2BK1 ABCG5 ABHD15 ACAD10 ADAMTSL1 ADGRD1 ADH1B ADH1C ADH4 ADH7 ADORA2B ADPRHL1 AGBL4 ALDH2 ALK ANK2 ANKRD44 ANKS1A APOL1 ARHGEF7 ASIC2 BACH2 BMAL2 BRAP BRF1 C6orf136 CACNA2D4 CADPS CCBE1 CD209 CDH13 CDH22 CDK14 CDON CDYL2 CGNL1 CHST6 CLEC4G COL19A1 COL5A1 CPNE4 CRADD CRB1 CSGALNACT1 CSMD1 CSMD2 CTU2 CUX2 DDR1 DENND2A DEPDC5 DET1 DLG2 DLGAP3 DMRTA2 DPP4 DSG1 EHMT1 ENPP1 ERBB4 ESR1 FADS2 FADS3 FAIM FAM149A FBLN1 FHIT FOXP1 GABRG3 GABRR1 GALM GALNTL6 GINS2 GNAI1 GPC6 GPM6A GRID2 GRIK3 H2AC7 HDAC7 HDAC9 HECTD4 HGFAC HMCN1 HS3ST3A1 IL2RB KIAA1217 KLHDC1 KLHL29 LEPR LEPROTL1 LRIG1 LTBP1 MAD1L1 MALRD1 MAN1A2 MCTP2 METAP1 MGAT3 MROH1 MRPS22 MYBPHL NAA25 NEBL NECAB2 OAS3 OCA2 OPRD1 OSBPL6 PDE1C PIP4K2A PLB1 POLR2A POLR2M PPM1H PRKCE PRKN PRR16 PRTG PTGIS PTPRD RANBP17 RARB RBFOX1 RHOT1 RNASEL RRP8 RUNX1 RXRA SCNN1G SDK1 SELENOP SH3BGRL2 SHANK2 SHC3 SLC14A2 SLC22A9 SLC6A15 SLC8A2 SORCS2 SOX5 SPTB ST8SIA1 STAC2 STEAP3 SUCLG1 SYNGAP1 SYNGR1 TBC1D5 TCF7L2 TENM4 TLE3 TMOD1 TNFAIP8 TNRC18 TPRX1 TRAF3 TRAF6 TRAPPC9 TSPAN5 UBR5 UHRF2 VAV2 WWOX XKR6 XYLT1 ZBTB7C ZFPM2 ZNF320 ZNF611
